Source: Rummagene, which extracts columns of genes from supplementary tables. Genes are given as human symbols even where the study used another organism, and not in the table's order.

Genes (92): SYTL1, SYT2, RPH3A, CPNE3, RASAL2, BCR, ESYT1, RPGRIP1, RIMS4, RASA2, PRF1, RASA3, PRKCG, SYT1, PLCL2, C2CD5, RAB11FIP1, CPNE8, ITCH, DOC2B, SYT14, SMURF1, ESYT2, PRKCA, UNC13C, CADPS2, PLCH1, MYOF, WWP1, ABR, RASA1, RASAL3, NEDD4L, CAPN6, HECW1, SYTL2, PLCE1, RIMS3, CPNE4, CPNE6, PIK3C2A, SYT12, PIK3C2B, CC2D1B, UNC13B, HECW2, CPNE7, MCTP1, PRKCH, RPGRIP1L, SYT17, DOC2A, PLCH2, SYT11, SYT13, SYTL5, PLCL1, CADPS, SYT4, PLCB1, PLCG2, PLCB3, MCTP2, CPNE1, RASAL1, RIMS2, C2CD3, SMURF2, CAPN5, CC2D1A, CPNE9, PLCD1, DYSF, PLCD3, SYT7, TC2N, RGS3, ESYT3, PLCD4, RASA4, WWP2, SYT3, UNC13A, C2CD2, CPNE5, ITSN2, SYT5, PRKCE, RAB11FIP2, DAB2IP, BAIAP3, PRKCB
Column: 12276_2025_1393_MOESM2_ESM.xlsx-Fig_1a-Unnamed_4; 12276_2025_1393_MOESM2_ESM.xlsx-Fig_1b-Unnamed_4

Paper: PMC11873285
